Paper: PMC12247347
Gene lists read by software from the paper's tables and supplementary files (Rummagene). Names were converted to human gene symbols, whatever the organism studied; row order is not kept.

Column: 10020_2025_1304_MOESM1_ESM.xlsx-Sheet1-HCN2
Genes (248): ABCC1, ABCC4, ABCG2, ACACA, ACACB, ACHE, ACP1, ACP3, ADORA1, ADORA2A, ADORA3, ADRA1A, ADRA1B, ADRA1D, ADRA2A, ADRA2C, ADRB1, ADRB2, AHR, AHSA1, AKR1B1, AKR1B10, ALDH2, ALOX5, ATG7, ATP11C, AVPR1A, BACE1, BAX, BCL2, BCL2L1, BECN1, BIRC5, CA1, CA12, CA13, CA2, CA7, CA9, CAMKK2, CASP3, CASP9, CCNB1, CCNB3, CCND1, CD22, CD40LG, CD81, CDC25A, CDC25B, CDK6, CDKN1A, CETN1, CHEK1, CHEK2, CHRFAM7A, CHRM1, CHRM2, CHRM3, CHRM4, CHRM5, CHRNA2, CHUK, CLDN4, CNR1, COL3A1, CSNK2A1, CTR9, CTRB1, CXCL10, CXCL11, CXCL2, CXCL8, CYP17A1, CYP19A1, CYP1A1, CYP1A2, CYP1B1, CYP51A1, DCAF5, DIO1, DRD5, DUOX2, E2F1, E2F2, EGF, EIF6, ELK1, ERBB2, ERBB3, ESR1, ESR2, F3, F7, FABP1, FABP5, FFAR1, FLT3, FNTA, FOS, FOXO3, FOXP3, FURIN, G6PD, GABRA1, GABRA2, GABRB3, GJA1, GRIA2, GRIN2B, GRIN3B, GSTM1, GSTM2, GSTP1, HAS2, HIF1A, HK2, HMGA2, HSD11B1, HSF1, HTR3A, IDNK, IGF2, IGFBP3, IKBKB, IL1A, IL2, IRF1, JUN, KCNH2, KDR, LEF1, LTA4H, LTB4R, LYZ, MAOA, MAOB, MAP2, MAPK1, MAPK10, MAPK3, MGAM, MMP1, MMP13, MMP2, MMP3, MPO, MTOR, MYC, NCF1, NCOA2, NEDD4, NFE2L2, NFKBIA, NOS2, NPEPPS, NQO1, NR1H3, NR1I2, NR1I3, NR3C2, NT5E, ODC1, OPRD1, OPRM1, PARP1, PCOLCE, PDE10A, PDE1A, PDE1B, PDE4B, PDE4C, PDE4D, PDE9A, PFKFB3, PGR, PLA2G1B, PLAT, PLAU, POLB, POR, PPARA, PPARD, PPARG, PPARGC1A, PREP, PRKAA1, PRKAG3, PRKCA, PRKCB, PROC, PRSS1, PSMD3, PTGER2, PTGER3, PTGES, PTGIR, PTGS1, PTGS2, PTPN1, PTPN2, PTPN6, PTPRF, RAF1, RASA1, RASSF1, RB1, RELA, RORA, RORC, RPTOR, RUNX1T1, RUNX2, RXRA, SCN5A, SELE, SERPINA6, SHBG, SIGMAR1, SIRT2, SIX4, SLC26A6, SLC2A4, SLC6A2, SLC6A3, SLC6A4, SOD2, SPP1, SPX, STAT1, STK11, SULT1E1, SYK, TAC1, TACR2, TBXAS1, THBD, TNF, TNFSF15, TOP1, TOP2A, TP63, TRIM28, TSC2, UBE2B, ULK1, VCAM1, VEGFA

Column: 10020_2025_1304_MOESM2_ESM.xlsx-Sheet1-NAFLD_targets
Genes (161): ABCB11, ABCB4, ABHD5, ACACA, ACACB, ACADS, ACADVL, ADRB2, AFP, AGT, AKR1B1, AKT1, ALB, ALPL, APC, APOA1, APOB, APOC3, APOE, APP, AR, ATG7, ATM, ATP7B, BCKDHB, BECN1, BRAF, CAMKK2, CASP8, CAV1, CBS, CCL2, CD36, CDKN2A, CETP, CFH, CFTR, CHEK1, COL1A1, CP, CRP, CTLA4, CTRB1, CTSD, CYBA, CYBB, CYP2E1, CYP3A4, EGFR, ESR1, ESR2, F2, F7, FABP2, FABP3, FABP4, FADS2, FAS, FBN1, FOXO3, G6PC1, GARS1, GGT1, GPT, GRIA2, HADHA, HBB, HLA-DQB1, HLA-DRB1, HMGCR, HMOX1, HNF1A, HRAS, HSD17B13, HSPB1, ICAM1, IFNG, IGF1, IL10, IL1B, IL6, INSR, ITCH, JAG1, JUP, KDR, KRAS, KRT18, LCAT, LDLR, LEP, LIPC, LITAF, LRP5, LRRK2, LTA4H, LYZ, MAOB, MEFV, MET, MFN2, MMP9, MPV17, MSR1, MTHFR, MTOR, MTTP, MUC1, NCOA2, NFE2L2, NLRP3, NOS3, NOTCH1, NR1H2, NR1H4, OTC, PC, PCSK9, PFKFB3, PIK3CA, PKD2, PNPLA2, PNPLA3, PON1, PPARG, PPARGC1A, PRKAA1, PRKAG3, PRKN, PRSS1, PTGS1, PTGS2, PTPN11, RBP4, RPTOR, RXRA, SCD, SCN5A, SCP2, SERPINE1, SLC25A13, SLC2A4, SLC6A3, SMAD4, SOD1, SOD2, SREBF1, STK11, TERT, TGFB1, TLR4, TNFRSF1A, TP53, TSC1, TSC2, TTR, UCP2, UGT1A1, ULK1, VDR, VWF
